Gene lists read by software from the paper's tables and supplementary files (Rummagene). Names were converted to human gene symbols, whatever the organism studied; row order is not kept.

Genes (36): SERPIND1, SERPINF2, PLAU, F13A1, SERPINE1, F11, FGG, BDKRB1, PLAUR, PROCR, KNG1, F3, F8, SERPING1, TFPI, PLG, F7, BDKRB2, THBD, F2, F12, PROS1, PLAT, A2M, SERPINA5, VWF, PROC, F9, F13B, FGA, KLKB1, SERPINC1, F5, F10, FGB, SERPINB2
Column: elife-64330.nxml--Gene
Caption: Transcripts encoding C1-Inhibitor were decreased 80-fold in BALF from COVID-19 patients (**Table 1**)  Differentially expressed coagulation genesA2MBDKRB1BDKRB2F13A1F13BF12F11F10F9F8F7F5F3F2FGAFGBFGGKLKB1KNG1PLATPLAUPLAURPLGPROCPROCRPROS1SERPINA5SERPINB2SERPINC1SERPIND1SERPINE1SERPINF2SERPING1TFPITHBDVWF

Paper: PMC8049742
